Paper: PMC11871650
Source: Rummagene, which extracts columns of genes from supplementary tables. Genes are given as human symbols even where the study used another organism, and not in the table's order.

Column: 12967_2025_6233_MOESM1_ESM.xlsx-S2_axon_growth_related_genes-gene
Genes (858): CFL2, SLC9A6, MAP2K2, GFRA2, GLI2, MAP3K13, TMEM126A, EPHA4, PPP3CC, SEMA3E, EGR2, DPYSL4, RET, RPL18, LHX3, SLIT3, ISLR2, COL9A2, LAMC1, MAP2K1, ELAVL4, CNTN6, CREB1, RUFY3, RPL38, RPS4Y2, RYK, PRKACG, DPYSL5, CDKL3, PSMB5, PRKACB, SOS2, KAT2A, IST1, TBX1, TRPV1, ARPC3, MYH14, MAPK11, GSK3B, RPL27, TNR, MBP, LINGO1, RPL22L1, ARTN, PSMF1, ANOS1, CHRNB4, PIK3CA, EHD1, GAB2, ETF1, ARHGAP35, EIF4G2, RPL19, COL4A3, EFNA4, PSMD1, RTN4RL2, HOXA2, SULF2, SEMA3B, ITGA9, RPLP0, RPS15, ABL2, MAPT, KCNA2, RPL18A, SPTBN5, PPP3R2, CASC3, HOXB3, EPHA6, PLXNA2, PSMD14, PTPN11, VEGFA, PSMA7, RRAS, ACTG1, EDN3, PSMD6, CRK, TUBA4A, MAP6, NRXN1, NDEL1, ITGAV, RPS4Y1, MYO10, RPL29, ITGA10, FURIN, MTNR1B, KIF4A, NTN4, TUBAL3, RPS6KA1, DCX, PAK1, NTF3, STMN2, PSMD12, PSMA2, COL6A5, CACNA1C, SLITRK1, PTEN, EFNB1, RPL13A, SCN9A, SEMA4F, TWF2, TTL, RNF6, RBM8A, TUBA1C, SRF, PLXNA1, RPS7, COL6A2, YES1, SRGAP1, E2F1, CNGB1, RPL12, ACTR3, CDKL5, RPS6KA4, SH3GL2, CACNA1D, RPL22, AGRN, MAPK3, VASP, LRIG1, SEMA7A, CLASP2, SIX1, MYH9, RPL24, RPL10, CALCA, PRKCA, LAMA1, RAPH1, MAP1B, PARD6B, ISL1, EFNB2, GDNF, NRP1, RAC3, RPS25, ROCK1, RGMA, ITGB1, ITGA4, RPS15A, VCAM1, CBL, CDH4, EPHA3, CHL1, FOXO3, NCBP1, PHOX2A, ARPC4, MYH11, NCK2, SCN5A, NGFR, EPHA10, DNM1, CAP1, PLXNA3, MAGOHB, RPS19, KIDINS220, AP2S1, C9orf72, PSMB6, SPTB, MEGF8, PSMC3, SLC25A46, ITGA2B, LRP4, EVL, RPL37, RPL21, NFASC, POU4F1, MAPK13, TUBB2B, PSMC2, DLG3, RPS8, TRIM46, MMP2, COL4A4, PPP3CB, UBB, BDNF, EFNA2, DSCAML1, DOK4, ITGB3, CXCL12, SEMA4A, FZD3, RPLP1, ACAP2, GRIN2B, NTN3, PRKACA, ACKR3, THY1, GLI3, SCN2B, MYCBP2, SRGAP2, CNTN1, STK11, SCN11A, NFATC3, SORT1, ALCAM, ADNP, SLC1A3, RPL8, SPTBN4, ZFYVE27, ELOC, TUBB4B, VAV3, GBA1, COL9A3, PAX2, CXCR4, DNM3, PSMD8, EFNA1, SEMA3F, CLTA, UNC5D, APH1B, PSMD7, S100B, SERPINE2, ULK2, ARHGEF28, RTN4, NAV2, ERBB2, NTNG2, AP2A1, RPL35A, TMEM108, MSI1, ELOB, GPC1, CITED2, LIMK1, TUBA3D, MET, RPS6KA3, EPHB6, SHOX2, FRS2, SIPA1L1, SCN8A, COL6A3, TUBA3C, RPL7A, HOXB2, MAPK1, HOXA3, LIMK2, RPS6KA5, ARHGEF11, PSMC4, NCK1, CARTPT, ANAPC2, SCN1B, PSMA6, GRIN1, A2M, NRXN3, RPS18, TSPO, PSMD13, CTTN, CYFIP1, SCN3B, WNT7A, TUBA4B, CNTNAP1, PPP3CA, CLASP1, PSMB9, RPS2, ACTB, CD72, RAB35, KCNQ3, FSTL4, PSMB2, EGFR, PHOX2B, SPTAN1, CACNA1I, PSMB4, HRAS, RPS12, ITGA2, TBR1, ARHGEF12, MAFB, NTN1, RGS3, AUTS2, PSMD9, UBA52, PTPRC, RNPS1, RPL13, EEF2K, PIK3R3, RPS21, RND1, MARK2, RPSA, DICER1, KCNC1, UPF3B, KEL, BARHL2, HSP90AA1, ADAM10, PAFAH1B1, RPL30, CNTN4, RPL36A, HSPA5, TRPC7, L1CAM, RPS3, PSMB8, GFRA4, NTRK2, NIN, RPL35, USP9X, LRRK2, PSPN, PSMC5, NTNG1, RHOA, PIP5K1C, COL4A1, PSMD3, SPART, ARPC2, TUBA3E, VAV2, RND2, IRS2, NDN, MYL6, NFATC4, NLGN3, SPTA1, FYN, PLXNB2, DPYSL2, PAK5, MT3, WASF1, TIFAB, ARPC1A, PSMD11, DBN1, FGFR2, VLDLR, PTPRA, PDLIM7, RPL31, NKX2-2, DVL1, ARPC5, DLX2, HOXA1, PLXNB3, RPL39, KIF4B, ANK1, APH1A, AKT1, SDC2, PSME1, FN1, RAB21, EPHB2, BCL11A, LRIG2, LHX9, PSMD10, RPS29, AP2B1, PSMB7, PSMC6, ENAH, EPHA2, RAC1, MYOT, GABRB2, RTN4RL1, RPS20, RPL4, EPHA1, UNC5B, LRRC4C, RAP1A, CACNB4, NRCAM, DNM2, CFL1, RPS6KA2, EFNB3, SEMA3D, MCF2, SH3KBP1, ILK, DBNL, TRPC5, PTCH1, GOLGA4, NCAN, CSTF2, RPS3A, SPON2, GSPT1, RPS17, RPS9, TUBB6, SCN1A, CAP2, ID1, FLRT3, DRAXIN, TRPC6, PITPNA, PSME2, TRPC1, NRTN, PARD3, RPS24, HCRT, RPL37A, SEMA6A, LHX1, WASL, USP33, SCN10A, SPG11, SKIL, ROBO1, NTRK3, DLG4, FAU, PSMA5, FGFR1, OTX2, TUBA8, RPL3, CDH2, RHOC, NCBP2, COL6A6, HJV, RPL9, AKAP5, TUBB2A, RTN4R, RPL27A, EDN2, EIF4G1, PLXNA4, TUBB8, XK, WNT5A, PTPRS, CD24, TUBB3, EPHB3, GNAI2, SOS1, MYL12A, TRPC4, SEMA5B, NCSTN, OMG, GRB10, RAP1GAP, LDB1, NKX6-1, PSEN2, SEMA4D, GNAI1, GAB1, TFAP2A, LPAR3, AP2A2, CACNB2, WNT3A, RANBP9, MMP9, ABLIM3, LHX2, TYROBP, NUMB, SLIT1, NFATC2, GIT1, CSNK2A1, CNTN2, PSMD2, RPL36, ATP8B1, PRKCQ, PSME4, ANK3, RPL7, NEFL, PCSK6, MAGOH, CACNA1G, MAPK7, PAK6, KALRN, SEMA3G, DLG1, RPS6, CDK5R1, PSMD5, SEMA4B, RPL41, ITSN1, YTHDF1, OLFM1, TUBB4A, ARHGDIA, ST8SIA2, OPHN1, ULK1, RPL36AL, NRP2, PLXNC1, CHD7, SIAH1, GNAI3, DOK2, ABL1, ABLIM2, RPS28, SYNGAP1, RPL11, DRGX, NELL2, CHRNB2, TUBA1B, CHN1, KRAS, DOK5, PSMD4, LYPLA2, WNT3, MACF1, NCAM1, DRD2, SEMA3C, RPLP2, FES, RPS27L, NGEF, TREM2, EPHA7, RPS6KA6, KCNQ2, SEMA6D, ADGRB1, SHC1, RPL39L, RPL32, FEZ1, SEMA4C, DSCAM, GSPT2, TRIO, EPHB4, SHH, PAK2, PRKAR2A, COL2A1, SPTBN2, NEUROG1, MAP2, PSMC1, CTNNB1, RAB11A, SEMA5A, NEO1, SEMA3A, ECE1, CRABP2, UBC, SCN4A, BEX3, CRMP1, ARK2C, SLITRK6, UPF2, RPS27, RASA1, PTK2, RPL15, APOE, TRPC3, SLIT2, RBX1, COL4A5, POU3F2, CSNK1D, MAPK14, EXT1, UNC5A, DAG1, RPS11, GRB2, HSP90AB1, PSMA1, GFRA3, GRB7, CSNK2A2, RAPGEF1, AP2M1, ARPC1B, CIB1, PTPRO, PIK3CD, ROCK2, SCN3A, PSMA4, COL4A2, ST8SIA4, CORO1A, SDCBP, FEZ2, TIAM2, CHP1, RPL23, MAPK8, PSMB11, COL3A1, MAPK12, COL5A1, HOXB1, RPS26, SRC, PSME3, RPS4X, MAG, CLTC, PRNP, CERS2, NTRK1, POU4F2, UPF3A, CSNK2B, MYL9, SLC24A4, CHODL, KIF13B, EPHA5, EPHB1, SMO, ARHGEF7, MAGI2, FGF13, DAB1, POU4F3, DOK1, CACNB3, RPL26, TIAM1, SCN7A, NTF4, MYO9B, CLTB, CACNA1S, RGMB, ROBO3, EZR, FBXO45, MYH10, RELN, COL9A1, NFATC1, MSN, FEZF2, GABRA5, ROBO2, RPS16, RPL34, DCC, PSEN1, SEMA4G, SCN2A, DOCK1, MYL12B, ABLIM1, DPYSL3, EDNRA, SPTBN1, RPL3L, NFIB, RPS14, RPL10A, SIAH2, LAMB2, RERE, RPL23A, UBE3A, PFN1, STK25, SRGAP3, RPS10, NRAS, RPS27A, CDK5, BMPR2, CDC42, SHC3, COL5A3, RAPGEF2, NOVA2, PSMA8, EPHA8, RPS13, PSMA3, PSMB1, LHX4, AMIGO1, SHTN1, PAK4, DISC1, BAIAP2, EDN1, VCL, DYNC1LI2, ARF6, GAP43, APP, PIK3R1, DOK6, RPS5, KIAA0319, KLK8, ARHGAP39, METRN, SCN4B, PLXNB1, KCNC2, CACNB1, COL6A1, TRPV2, RAC2, RPL6, RPS23, ARHGAP4, PFN2, USP8, ANK2, PLXND1, BRSK1, CACNA1H, RDX, TCIRG1, CHP2, TUBB1, ADARB1, HSPA8, RPL28, RPL10L, LAMB1, AGAP2, SPP1, PSMB10, LYN, EIF4A3, EFNA5, UNC5C, PRKCG, RPL5, PIK3R2, PPP3R1, TAC1, HES1, RPL26L1, TLN1, RPL17, SEMA6B, ERBB3, COL5A2, PABPC1, APOA4, CLTCL1, TUBA1A, APOD, BRSK2, FARP2, RPL14, ZSWIM8, EFNA3, ACTR2, AFG3L2, NGF, SALL1, DIXDC1, SEMA6C, GDI1, SIN3A, PSENEN, GFRA1, PSMB3, NPTX1, PIK3CB, SULF1, PLCG1, ATOH7, RHOB, PAK3, SEM1, UST, RHOD, SIX4, CUL2, DCANP1, ITGA5, ITGA1, DIP2B, NFAT5, DCLK1
